Paper: PMC10165782 (part 2 of 3)
Gene lists read by software from the paper's tables and supplementary files (Rummagene). Names were converted to human gene symbols, whatever the organism studied; row order is not kept.

Column: 40164_2023_402_MOESM3_ESM.csv--Unnamed_0
Caption: heterogeneity of the patients’ T cells at baseline and progression. The T cells exhibited 1**3**  Additional file 3: Table S3. All the marker genes of the 13 clusters in T cells
Genes (2066): AAK1 ABCB1 ABHD14B ABHD17A ABHD2 ABHD5 ABI3 ABLIM1 ABRAXAS1 ABTB1 ACAA2 ACAP1 ACOT9 ACSL1 ACSL6 ACTB ACTG1 ACTN1 ACTN4 ACTR2 ACTR3 ADAM19 ADAM28 ADAR ADD3 ADGRE5 ADGRG1 ADRB2 ADRM1 AEBP2 AFF3 AGMAT AGO3 AGTRAP AHNAK AHNAK2 AHR AIDA AIF1 AKAP13 AKIRIN1 AKIRIN2 AKNA AKT3 ALKBH7 ALOX5AP ANAPC11 ANAPC5 ANK3 ANKH ANKHD1 ANKRD12 ANKRD28 ANKRD44 ANP32A ANP32B ANP32E ANTKMT ANTXR2 ANXA1 ANXA11 ANXA2 ANXA5 ANXA6 AOAH AP1M1 AP1S2 AP2S1 AP3D1 APAF1 APBB1IP APEX1 APLP2 APMAP APOBEC3C APOBEC3G APOL3 APOL6 APOLD1 APRT AQP3 AQP9 ARAP2 ARFGAP2 ARGLU1 ARHGAP15 ARHGAP25 ARHGAP26 ARHGAP30 ARHGAP5 ARHGAP9 ARHGDIB ARHGEF1 ARHGEF18 ARHGEF3 ARID1A ARID1B ARID4A ARID5B ARL14EP ARL4C ARL6IP1 ARL6IP5 ARL8A ARLN ARNT ARPC1B ARPC2 ARPC3 ARPC4 ARPC5 ARPC5L ARRB2 ARRDC3 ASAH1 ASAP1 ASH1L ASXL1 ATF7IP ATF7IP2 ATM ATP11A ATP13A3 ATP1B3 ATP2A3 ATP2B1 ATP2B4 ATP5F1A ATP5F1B ATP5F1C ATP5F1D ATP5F1E ATP5IF1 ATP5MC1 ATP5MC2 ATP5MC3 ATP5ME ATP5MF ATP5MG ATP5MK ATP5PB ATP5PD ATP5PF ATP5PO ATP6V0B ATP6V0C ATP6V0E1 ATP8B2 ATRX ATXN1 ATXN7L1 AURKAIP1 B2M B4GALT1 B4GALT3 B4GALT5 BACH1 BACH2 BAG1 BANK1 BASP1 BATF BAX BAZ1B BAZ2B BBIP1 BBLN BCL11A BCL11B BCL2 BCL2A1 BCL7B BCL7C BCL9L BCLAF1 BEX3 BICD2 BID BIN1 BIN2 BIRC3 BLK BLOC1S1 BLTP1 BLVRA BOD1L1 BPTF BRD2 BRI3 BRK1 BSDC1 BSG BST2 BTF3 BTG1 BTG2 BTLA BTN3A1 BTN3A2 BZW1 C11orf21 C12orf57 C12orf75 C16orf54 C19orf25 C19orf53 C1orf122 C1orf162 C1orf21 C1orf56 C5AR1 C5orf24 C9orf78 CALHM6 CALM1 CALM2 CALM3 CALR CAMK2D CAMK4 CAMTA1 CANX CAP1 CAPG CAPNS1 CAPZA1 CAPZA2 CAPZB CARD16 CARS1 CASK CASP1 CASP4 CASP8AP2 CAST CAT CBL CBLB CBLL1 CBX5 CCDC107 CCDC12 CCDC167 CCDC186 CCDC50 CCDC82 CCDC85B CCDC88C CCL3 CCL3L1 CCL4 CCL4L2 CCL5 CCM2 CCNC CCND2 CCND3 CCNDBP1 CCNG1 CCNG2 CCNI CCNI2 CCNL1 CCR1 CCR10 CCR4 CCR5 CCR6 CCR7 CCSER2 CCT3 CCT6A CD160 CD164 CD2 CD200R1 CD22 CD226 CD24 CD247 CD27 CD28 CD300A CD302 CD320 CD37 CD3D CD3E CD3G CD4 CD40 CD40LG CD44 CD46 CD47 CD48 CD5 CD52 CD53 CD55 CD58 CD59 CD6 CD63 CD69 CD7 CD74 CD79A CD79B CD81 CD82 CD84 CD8A CD8B CD8B2 CD99 CDA CDC123 CDC14A CDC25B CDC26 CDC42 CDC42EP3 CDC42SE1 CDK2AP2 CDKN1B CDKN2D CDR2 CDV3 CEBPB CEBPD CELF2 CEMIP2 CEP164 CEP78 CERK CERT1 CFAP36 CFD CFL1 CFLAR CHCHD10 CHCHD2 CHD4 CHLSN CHMP1B CHMP4A CHMP5 CHMP7 CHST12 CIAO2B CIITA CIRSR CISD3 CISH CITED2 CKLF CLDND1 CLEC12A CLEC2B CLEC2D CLEC7A CLIC1 CLIC3 CLN5 CLOCK CLTA CLTB CMC1 CMC2 CMTM2 CMTM6 CMTM7 CMTM8 CNN2 CNOT6L CNPY3 CNST CNTRL COA4 COA6 COBLL1 COLQ COPE COPS9 COPZ1 COQ7 CORO1A CORO1B CORO7 COTL1 COX17 COX4I1 COX5A COX5B COX6B1 COX6C COX7A2L COX7B COX7C COX8A COXFA4 CPPED1 CR2 CRACR2A CRBN CREB3L2 CREB5 CREBRF CRIP1 CRIP2 CRK CRTAM CRTAP CS CSDE1 CSF2RB CSF3R CSGALNACT1 CSNK2B CST7 CSTB CTBS CTLA4 CTR9 CTSA CTSC CTSD CTSH CTSS CTSW CUTA CX3CR1 CXCL8 CXCR2 CXCR3 CXCR4 CXCR6 CXXC5 CYB561A3 CYB5A CYBA CYC1 CYCS CYLD CYRIB DAAM1 DAPP1 DAZAP2 DBI DBNL DCAF5 DCAF7 DCK DCPH1 DCTN3 DDIT4 DDX17 DDX24 DDX3X DDX3Y DDX5 DDX51 DDX52 DDX6 DEDD2 DENND10 DENND2D DGKA DHRS7 DHX9 DIAPH1 DICER1 DLG1 DNAJB1 DNAJB6 DNAJC1 DNAJC11 DNAJC8 DNMT3A DNPH1 DOCK2 DOCK8 DOK2 DPH3 DPP4 DPP7 DRAP1 DSTN DTHD1 DTYMK DUSP1 DUSP11 DUSP16 DUSP2 DUSP21 DUSP4 DUSP6 DYNC1LI1 DYNLL1 DYNLRB1 E2F3 EAF2 EAPP EBP EDEM3 EDF1 EEF1A1 EEF1B2 EEF1D EEF1G EEF2 EEIG1 EEPD1 EFCAB14 EFHD2 EGLN1 EHBP1L1 EHD1 EHD4 EID1 EIF1 EIF1AX EIF1AY EIF2A EIF2S2 EIF2S3 EIF3A EIF3D EIF3E EIF3F EIF3G EIF3H EIF3K EIF3L EIF3M EIF4A2 EIF4B EIF4E2 EIF4E3 EIF4EBP2 EIF4G2 EIF4G3 EIF5A ELK3 ELMOD3 ELOB ELOVL1 ELOVL5 EMB EML4 EMP3 ENO1 ENY2 EOMES EPB41 EPSTI1 ERGIC1 ERN1 ERO1A ESD ESYT1 ETFB ETS1 EVI2A EVI2B EVL EZR F2R F5 FAM107B FAM120A FAM13B FAM177A1 FAM8A1 FAM91A1 FANK1 FAS FAU FBL FBXL5 FBXW5 FCER1G FCER2 FCGR2A FCGR3A FCGR3B FCGRT FCMR FCRL2 FCRL6 FDFT1 FDPS FERMT3 FFAR2 FGFBP2 FGFR1OP2 FGL2 FGR FHIT FIS1 FKBP11 FKBP3 FKBP4 FKBP5 FKBP8 FLNA FLT3LG FMNL1 FOS FOSL2 FOXN3 FOXO3 FOXP1 FOXP3 FPR1 FRAT2 FTH1 FTL FUNDC2 FUS FUT7 FXYD5 FYB1 FYN G0S2 G6PD GAB3 GABARAP GABARAPL1 GABARAPL2 GALM GALNT1 GALNT11 GAPDH GAPT GARRE1 GATA3 GATAD2A GBP1 GBP2 GBP5 GCA GCC2 GCHFR GDE1 GDI2 GET3 GGA1 GHITM GIGYF1 GIMAP4 GIMAP6 GK5 GLCCI1 GLG1 GLIPR1 GLRX GLRX2 GLRX3 GLS GLUL GMEB1 GMFG GNAI2 GNAI3 GNAQ GNAS GNB2 GNG10 GNG2 GNG5 GNG7 GNLY GNPTAB GOLGA4 GOLGB1 GPATCH2L GPCPD1 GPR155 GPR171 GPR174 GPR183 GPR65 GPR82 GPRIN3 GPX4 GRAMD1A GRAP2 GRB2 GRSF1 GSTK1 GSTP1 GTF2H5 GTF2I GTF3A GTF3C6 GUK1 GYG1 GYPC GZMA GZMB GZMH GZMK GZMM H1-2 H1-3 H1-4 H2AC20 H2AC6 H2AZ1 H2AZ2 H3-3A H3-3B H4C3 HACD4 HAPLN3 HAX1 HCLS1 HCST HDIP1 HEBP2 HECTD1 HELB HERC2 HHEX HIF1A HINT1 HIPK1 HIPK2 HIVEP2 HLA-A HLA-B HLA-C HLA-DMA HLA-DMB HLA-DOB HLA-DPA1 HLA-DPB1 HLA-DQA1 HLA-DQB1 HLA-DRA HLA-DRB1 HLA-DRB5 HLA-E HLA-F HMGB2 HMGN2 HMGN3 HNRNPA1 HNRNPA2B1 HNRNPAB HNRNPH1 HNRNPM HNRNPU HNRNPUL2 HOPX HP1BP3 HPGD HSBP1 HSD17B10 HSP90AA1 HSP90B1 HSPA1A HSPA5 HSPA8 HVCN1 HYCC1 IBTK ICAM2 ICAM3 ID2 IDH2 IDI1 IDS IER2 IER5 IFI16 IFI27L2 IFI30 IFIT2 IFIT3 IFITM2 IFITM3 IFNAR1 IFNAR2 IFNGR1 IFRD1 IFT25 IFT38 IGBP1 IGF1R IGF2R IGSF6 IKBIP IKBKE IKZF1 IKZF2 IKZF3 IL10RA IL10RB IL16 IL17RA IL2RA IL2RB IL2RG IL32 IL4R IL6R IL6ST IL7R INO80 INPP4B IP6K1 IPCEF1 IQGAP1 IQGAP2 IRAG2 IRF1 IRF2 IRF8 ISG15 ISG20 ITGA2B ITGA4 ITGA6 ITGAL ITGAM ITGB1 ITGB1BP1 ITGB2 ITGB3 ITGB7 ITK ITM2A ITM2B ITPKB IVNS1ABP IWS1 JAK1 JAML JARID2 JMJD1C JMJD6 JPT1 JUN JUNB JUND KATNBL1 KDELR2 KDM5A KDM5B KDM6B KDSR KGD4 KHDRBS1 KIF20B KIF21A KIF2A KIF5B KLF12 KLF13 KLF2 KLF3 KLF6 KLRB1 KLRC3 KLRC4 KLRD1 KLRG1 KLRK1 KMT2A KMT2C KPNA4 KPNA6 KRAS KRR1 KRT10 KRTCAP2 KTN1 LAG3 LAIR1 LAIR2 LAMP2 LAMTOR2 LAMTOR4 LAMTOR5 LAPTM5 LARP1 LASP1 LAT LAT2 LAX1 LBH LBR LCK LCP1 LDHA LDHB LDLRAP1 LEF1 LENG8 LEPROTL1 LFNG LGALS1 LGALS12 LGALS13 LGALS3 LGALS8 LGALS9 LILRB1 LILRB3 LIMD2 LIME1 LIMS1 LITAF LMAN2 LMNA LPAR6 LPCAT1 LPP LRP10 LRPAP1 LRRC75A LRRC8C LRRFIP1 LRRFIP2 LRRK2 LSM4 LSM7 LSP1 LST1 LTAP1 LTB LUC7L2 LUC7L3 LY6E LY86 LY96 LYAR LYL1 LYN LYRM7 LYSMD2 LYST LYZ MACF1 MAF MAL MAL2 MAML2 MAN1A1 MAN2B2 MAP1LC3B MAP3K1 MAP3K11 MAP3K12 MAP3K2 MAP3K8 MAP4K1 MAPK1 MAPK11 MAPK12 MAPRE2 MARCHF1 MARCHF7 MARCKS MARCKSL1 MARF1 MAST4 MAT2B MATK MAZ MBD2 MBIP MBNL1 MBOAT7 MBP MCL1 MCRIP1 MCTP2 MCUB MDFIC MEAF6 MED13L MED16 MED4 MEF2C MEGF9 MEI1 METTL23 MFGE8 MFHAS1 MFNG MGAT4A MICOS10 MIDN MIEN1 MIER1 MIF MKNK2 MLLT3 MLLT6 MMADHC MME MNDA MOB1A MORC3 MOSPD3 MPC2 MPG MRPL14 MRPL20 MRPL21 MRPL22 MRPL36 MRPL38 MRPL41 MRPL47 MRPL52 MRPL54 MRPL55 MRPS12 MRPS15 MRPS21 MRPS31 MRPS33 MRPS6 MS4A1 MSI2 MSL1 MSN MSRB1 MT-ATP6 MT-CO1 MT-CO2 MT-CO3 MT-CYB MT-ND1 MT-ND2 MT-ND3 MT-ND4 MT-ND4L MT-ND5 MT-ND6 MT1E MT2A MTHFS MTLN MTPN MTRR MVB12A MX1 MX2 MXD1 MXD4 MXRA7 MYADM MYBL1 MYC MYCBP2 MYD88 MYDGF MYG1 MYH9 MYL12A MYL12B MYL6 MYO1F MYO1G MZT2A N4BP2 N4BP2L1 N4BP2L2 NAA38 NABP1 NACA NACA2 NADK NAGK NAMPT NAP1L1 NBEAL2 NBPF12 NCAPG2 NCBP3 NCF1 NCF2 NCF4 NCK2 NCOA1 NCOA4 NCOA7 NCOR1 NCOR2 NCR3 NDFIP1 NDUFA1 NDUFA11 NDUFA12 NDUFA13 NDUFA2 NDUFA3 NDUFA6 NDUFA8 NDUFB1 NDUFB10 NDUFB11 NDUFB2 NDUFB4 NDUFB7 NDUFB9 NDUFC1 NDUFC2 NDUFS3 NDUFS6 NDUFV2 NECAP2 NEDD8 NELFCD NELFE NFAT5 NFATC2 NFATC2IP NFATC3 NFKB1 NFKBIA NFKBIZ NGFR NHERF1 NHSL2 NIBAN1 NIBAN3 NICOL1 NIN NINJ1 NIPBL NKG7 NKTR NLRP1 NME2 NMI NONO NOP10 NOP53 NOSIP NPC2 NPDC1 NPM1 NQO2 NRBF2 NRBP1 NRIP1 NSA2 NSD3 NSMCE1 NT5C3A NUCB2 NUDC NUDT5 NUMB NUP214 NUP62 OASL OAZ1 ODF2L OFD1 OGA OGDH OGFR OGFRL1 OLA1 OPTN ORAI1 ORMDL3 OSBPL11 OSBPL8 OSER1 OST4 OSTF1 OTUB1 OTULIN OXA1L OXNAD1 P2RX5 P2RY10 P2RY13 PA2G4 PABPC1 PABPC4 PABPN1 PACS1 PAFAH2 PAG1 PAIP2 PAK1 PAK2 PARP8 PARP9 PATJ PATL2 PAX5 PAXX PBXIP1 PCBP1 PCBP2 PCNX1 PCNX2 PCSK7 PDCD4 PDCD5 PDE3B PDE4B PDE4D PDE7A PDIA3 PDIA6 PDK1 PDLIM1 PDLIM2 PDP1 PECAM1 PES1 PET100 PEX39 PFDN5 PFKL PFKP PFN1 PGAP6 PGM2L1 PGP PHACTR1 PHACTR2 PHB2 PHF20L1 PHF3 PI16 PICALM PIK3IP1 PIK3R1 PILRA PIM1 PIM2 PIN4 PIP4K2A PITPNC1 PKM PKN2 PLAAT3 PLAAT4 PLAC8 PLCB1 PLEC PLEK PLEK2 PLEKHA1 PLEKHF1 PLEKHF2 PLIN2 PLP2 PLPP5 PLSCR3 PLXNC1 PMAIP1 PMVK PNISR PNN PNRC1 PNRC2 POFUT4 POLD4 POLE3 POLR2F POLR2I POLR2J POLR2J3 POLR2L POMP POU2F2 PPA1 PPIA PPIB PPIL4 PPM1G PPP1CA PPP1CB PPP1CC PPP1R12A PPP1R14B PPP1R15A PPP1R18 PPP1R2 PPP2CA PPP2R2A PPP2R2B PPP2R3C PPP2R5A PPP2R5C PPP3R1 PPP4R2 PPP6C PPP6R1 PRDM1 PRDM11 PRDM12 PRDX1 PRDX4 PRDX5 PRDX6 PRELID1 PRELID3B PREX1 PRF1 PRG3 PRKACB PRKAR1A PRKCA PRKCB PRKCH PRNP PROK2 PRPF40A PRR13 PRR5 PRR5L PRRC2C PRSS23 PSD4 PSIP1 PSMA4 PSMA6 PSMA7 PSMB1 PSMB10 PSMB3 PSMB6 PSMB8 PSMB9 PSMC3 PSMD12 PSMD8 PSME1 PSME2 PSME4 PSTPIP2 PTBP3 PTEN PTGDR PTGER2 PTGS2 PTMS PTP4A2 PTPN12 PTPN18 PTPN2 PTPN21 PTPN22 PTPN4 PTPN6 PTPN7 PTPRA PTPRC PTPRE PTPRJ PTRHD1 PURB PXN PYCARD PYHIN1 R3HDM4 RAB11FIP1 RAB14 RAB1A RAB1B RAB27A RAB2A RAB37 RAB3GAP1 RAB4A RAB5IF RAB8A RAB8B RAB9A RABAC1 RABL6 RAC1 RAC2 RACK1 RAD21 RAD50 RAF1 RALA RALBP1 RALGDS RALGPS2 RANBP9 RANGAP1 RAP1B RAP1GDS1 RAP2B RAPGEF6 RARA RASA3 RASAL3 RASGRP1 RASSF1 RASSF2 RASSF3 RB1CC1 RBBP6 RBM23 RBM3 RBM39 RBM8A RBMX RBPJ RCAN3 RCBTB2 RCSD1 RDX RECQL REEP5 REL RESF1 RETREG1 RFFL RFLNB RFX3 RGCC RGS1 RGS10 RGS18 RGS2 RHBDF2 RHOA RHOC RHOG RHOH RHOU RIC3 RICTOR RIF1 RIGI RILPL2 RIPOR2 RMDN1 RNASEH2B RNASEK RNASET2 RNF10 RNF125 RNF126 RNF13 RNF130 RNF145 RNF149 RNF157 RNF166 RNF167 RNF19A RNF213 RNF214 RNF24 RNPEPL1 RO60 ROCK1 RORA RPA2 RPL10 RPL10A RPL11 RPL12 RPL13 RPL13A RPL14 RPL15 RPL17 RPL18 RPL18A RPL19 RPL21 RPL22 RPL22L1 RPL23 RPL23A RPL24 RPL26 RPL27 RPL27A RPL28 RPL29 RPL3 RPL30 RPL31 RPL32 RPL34 RPL35 RPL35A RPL36 RPL36A RPL36AL RPL37 RPL37A RPL38 RPL39 RPL4 RPL41 RPL5 RPL6 RPL7 RPL7A RPL8 RPL9 RPLP0 RPLP1 RPLP2 RPS10 RPS11 RPS12 RPS13 RPS14 RPS15 RPS15A RPS16 RPS17 RPS18 RPS19 RPS2 RPS20 RPS21 RPS23 RPS24 RPS25 RPS26 RPS27 RPS27A RPS28 RPS29 RPS3 RPS3A RPS4X RPS4Y1 RPS5 RPS6 RPS6KA3 RPS7 RPS8 RPS9 RPSA RPSA2 RRBP1 RRM1 RSF1 RSL1D1 RSL24D1 RSRC2 RSRP1 RTKN2 RTN3 RUNX2 RUNX3 RYBP S100A10 S100A11 S100A12 S100A4 S100A6 S100A8 S100A9 S100P S1PR4 S1PR5 SACS SAMD3 SAMD9L SAMHD1 SAMSN1 SAP30 SARAF SARNP SASH3 SAT1 SATB1 SBK1 SBNO1 SCAF11 SCLT1 SCP2 SDCBP SDF2L1 SDHA SEC11A SEC14L1 SEC61B SEC61G SELENOH SELENOS SELENOT SELL SELPLG SEM1 SEPTIN1 SEPTIN11 SEPTIN6 SEPTIN7 SEPTIN9 SERF2 SERINC1 SERINC3 SERINC5 SERP1 SERPINA1 SERPINB1 SERPINB9 SESN1 SESN3 SET SETD2 SF1 SF3A2 SF3B1 SF3B2 SF3B5 SFPQ SFT2D1 SFT2D2 SGTB SH2D1A SH2D2A SH2D3A SH3BGRL SH3BGRL3 SH3BP2 SH3BP5 SH3KBP1 SH3YL1 SHFL SHKBP1 SHMT2 SIPA1L1 SIRAL2 SIRPG SIT1 SKAP1 SKAP2 SLAMF1 SLAMF6 SLAMF7 SLC11A1 SLC12A6 SLC15A4 SLC20A1 SLC25A3 SLC25A31 SLC25A37 SLC25A5 SLC25A51 SLC25A6 SLC2A3 SLC35D2 SLC39A3 SLC40A1 SLC41A3 SLC4A10 SLC4A7 SLC5A3 SLC75A1 SLF1 SLFN5 SLK SLTM SMAD7 SMAP2 SMARCC1 SMARCE1 SMC4 SMCHD1 SMDT1 SMIM12 SMIM14 SNRK SNRNP200 SNRPB SNRPB2 SNRPC SNRPD1 SNRPD2 SNRPF SNRPG SNX10 SNX2 SNX21 SNX3 SNX5 SOD1 SOD2 SON SORL1 SOS2 SP4 SPAG9 SPATA13 SPI1 SPIB SPINT2 SPN SPNS3 SPOCK2 SPON2 SPSB2 SPSB3 SPTAN1 SPTBN1 SPTY2D1 SQOR SRGN SRI SRM SRP14 SRPK2 SRRM2 SRSF2 SRSF3 SRSF5 SRSF7 SRSF9 SSBP1 SSBP3 SSBP4 SSH2 SSR4 ST13 ST3GAL1 STAM STARD3NL STAT1 STEAP4 STIM2 STING1 STK10 STK17A STK17B STK24 STK38 STK4 STMN1 STN1 STOM STRAP STT3B STUB1 STX17 STX3 STX7 STXBP2 STXBP3 SUB1 SUCLG2 SUMO1 SUMO2 SUMO3 SUN2 SUPT4H1 SUSD3 SVIL SWAP70 SYAP1 SYNCRIP SYNE1 SYNE2 SYNE3 SYNJ2BP SYNRG SYPL1 SYTL1 SYTL2 SYTL3 TAB2 TACC1 TAF11 TAF15 TAF7 TAGAP TAGLN2 TALDO1 TANC2 TANK TAOK3 TAP1 TAP2 TAX1BP1 TBC1D10C TBC1D4 TBCA TBCB TBCC TBL1X TBX21 TC2N TCEA1 TCF25 TCF3 TCF4 TCF7 TCL1A TCOF1 TCP11L2 TENT5C TERF1 TERF2IP TES TESC TESPA1 TET2 TEX264 TFDP2 TFRC TGFB1 TGFBR3 THAP11 THEMIS THOC3 THOC7 THRAP3 TIAM1 TIFA TIGIT TIMM22 TIMM8B TIMP1 TKT TLE1 TLE3 TLE5 TLK1 TLN1 TLR1 TM9SF2 TMA7 TMCO1 TMEM106B TMEM123 TMEM147 TMEM154 TMEM156 TMEM160 TMEM181 TMEM204 TMEM208 TMEM218 TMEM238 TMEM250 TMEM258 TMEM35B TMEM50A TMEM63A TMEM9B TMF1 TMIGD2 TMOD3 TMSB10 TMSB4X TNFAIP2 TNFRSF10A TNFRSF13C TNFRSF18 TNFRSF1A TNFRSF1B TNFRSF25 TNFRSF4 TNFSF10 TNFSF12 TNFSF13B TNFSF14 TNIP1 TNPO1 TNRC6B TOB1 TOMM20 TOMM6 TOMM7 TOPORS TOX TP53INP1 TPD52 TPGS1 TPM4 TPP1 TPR TPST2 TPT1 TRABD2A TRADD TRAF3IP3 TRAPPC1 TRAPPC2L TRAPPC5 TRAT1 TRDMT1 TREM1 TRIB2 TRIM14 TRIM56 TRIM59 TRIM8 TRIR TRMT10C TRMT112 TRPV2 TSC22D3 TSC22D4 TSEN34 TSEN54 TSHZ1 TSHZ2 TSLIG1 TSLIG3C TSPAN14 TSPAN18 TSPAN3 TSPO TSPYL2 TSTD1 TTC16 TTC3 TTC31 TTC38 TTC39C TTN TUBA1A TUBA1B TUBB TUFM TUT7 TWF2 TXK TXN TXN2 TXNDC17 TXNIP TYMP TYROBP TZMP1 U2AF1L4 UBA52 UBB UBC UBE2B UBE2D1 UBE2D2 UBE2D3 UBE2H UBE2K UBE2L3 UBE2L6 UBE2M UBE2N UBE2R2 UBE2V1 UBE3A UBL3 UBL5 UBN1 UBXN4 UCP2 UFC1 UGCG UGP2 UHMK1 UPP1 UQCC3 UQCR10 UQCRB UQCRH USF2 USP10 USP15 USP28 USP3 USP47 USP9Y UTRN UTS2 UTY UXT VAMP2 VAMP5 VAMP8 VAPA VASP VCF1 VCL VCP VIM VMP1 VNN2 VOPP1 VPREB3 VPS26B VPS36 VPS37B VPS4B VTI1B WAS WASHC3 WBP2 WDR1 WDR11 WDR26 WDR33 WDR82 WDR83OS WIPF1 WNK1 WWP1 XAF1 XBP1 XCL2 XPC XPO6 YBX1 YBX3 YIPF4 YPEL3 YPEL5 YWHAB YWHAE YWHAH YWHAQ YWHAZ YY1 ZBP1 ZBTB16 ZBTB25 ZBTB38 ZBTB44 ZBTB7A ZC3H12D ZC3HAV1 ZCCHC17 ZCRB1 ZDHHC18 ZEB2 ZFP36 ZFP36L1 ZFP36L2 ZFPM1 ZFYVE16 ZGPAT ZMAT2 ZNF107 ZNF141 ZNF148 ZNF22 ZNF221 ZNF292 ZNF428 ZNF581 ZNF609 ZNF652 ZNF683 ZNF831 ZNF91 ZNRF1 ZYX

Column: 40164_2023_402_MOESM3_ESM.csv--gene
Caption: heterogeneity of the patients’ T cells at baseline and progression. The T cells exhibited 1**3**  Additional file 3: Table S3. All the marker genes of the 13 clusters in T cells
Genes (2024): AAK1 ABCB1 ABHD14B ABHD17A ABHD2 ABHD5 ABI3 ABLIM1 ABRAXAS1 ABTB1 ACAA2 ACAP1 ACOT9 ACSL1 ACSL6 ACTB ACTG1 ACTN1 ACTN4 ACTR2 ACTR3 ADAM19 ADAM28 ADAR ADD3 ADGRE5 ADGRG1 ADRB2 ADRM1 AEBP2 AFF3 AGMAT AGO3 AGTRAP AHNAK AHR AIDA AIF1 AKAP13 AKIRIN1 AKIRIN2 AKNA AKT3 ALKBH7 ALOX5AP ANAPC11 ANAPC5 ANK3 ANKH ANKHD1 ANKRD12 ANKRD28 ANKRD44 ANP32A ANP32B ANP32E ANTKMT ANTXR2 ANXA1 ANXA11 ANXA2 ANXA5 ANXA6 AOAH AP1M1 AP1S2 AP2S1 AP3D1 APAF1 APBB1IP APEX1 APLP2 APMAP APOBEC3C APOBEC3G APOL3 APOL6 APOLD1 APRT AQP3 AQP9 ARAP2 ARFGAP2 ARGLU1 ARHGAP15 ARHGAP25 ARHGAP26 ARHGAP30 ARHGAP5 ARHGAP9 ARHGDIB ARHGEF1 ARHGEF18 ARHGEF3 ARID1A ARID1B ARID4A ARID5B ARL14EP ARL4C ARL6IP1 ARL6IP5 ARL8A ARLN ARNT ARPC1B ARPC2 ARPC3 ARPC4 ARPC5 ARPC5L ARRB2 ARRDC3 ASAH1 ASAP1 ASH1L ASXL1 ATF7IP ATF7IP2 ATM ATP11A ATP13A3 ATP1B3 ATP2A3 ATP2B1 ATP2B4 ATP5F1A ATP5F1B ATP5F1C ATP5F1D ATP5F1E ATP5IF1 ATP5MC1 ATP5MC2 ATP5MC3 ATP5ME ATP5MF ATP5MG ATP5MK ATP5PB ATP5PD ATP5PF ATP5PO ATP6V0B ATP6V0C ATP6V0E1 ATP8B2 ATRX ATXN1 ATXN7L1 AURKAIP1 B2M B4GALT1 B4GALT3 B4GALT5 BACH1 BACH2 BAG1 BANK1 BASP1 BATF BAX BAZ1B BAZ2B BBIP1 BBLN BCL11A BCL11B BCL2 BCL2A1 BCL7B BCL7C BCL9L BCLAF1 BEX3 BICD2 BID BIN1 BIN2 BIRC3 BLK BLOC1S1 BLTP1 BLVRA BOD1L1 BPTF BRD2 BRI3 BRK1 BSDC1 BSG BST2 BTF3 BTG1 BTG2 BTN3A1 BTN3A2 BZW1 C11orf21 C12orf57 C12orf75 C16orf54 C19orf25 C19orf53 C1orf122 C1orf162 C1orf21 C1orf56 C5AR1 C5orf24 C9orf78 CALHM6 CALM1 CALM2 CALM3 CALR CAMK2D CAMK4 CAMTA1 CANX CAP1 CAPG CAPNS1 CAPZA1 CAPZA2 CAPZB CARD16 CARS1 CASK CASP1 CASP4 CASP8AP2 CAST CAT CBL CBLB CBLL1 CBX5 CCDC107 CCDC12 CCDC167 CCDC186 CCDC50 CCDC82 CCDC85B CCDC88C CCL3 CCL3L1 CCL4 CCL4L2 CCL5 CCM2 CCNC CCND2 CCND3 CCNDBP1 CCNG1 CCNG2 CCNI CCNL1 CCR1 CCR10 CCR4 CCR5 CCR6 CCR7 CCSER2 CCT3 CCT6A CD160 CD164 CD2 CD200R1 CD22 CD226 CD24 CD247 CD27 CD28 CD300A CD302 CD320 CD37 CD3D CD3E CD3G CD4 CD40 CD40LG CD44 CD46 CD47 CD48 CD5 CD52 CD53 CD55 CD58 CD59 CD6 CD63 CD69 CD7 CD74 CD79A CD79B CD81 CD82 CD84 CD8A CD8B CD99 CDA CDC123 CDC14A CDC25B CDC26 CDC42 CDC42EP3 CDC42SE1 CDK2AP2 CDKN1B CDKN2D CDR2 CDV3 CEBPB CEBPD CELF2 CEMIP2 CEP164 CEP78 CERK CERT1 CFAP36 CFD CFL1 CFLAR CHCHD10 CHCHD2 CHD4 CHLSN CHMP1B CHMP4A CHMP5 CHMP7 CHST12 CIAO2B CIITA CIRSR CISD3 CISH CITED2 CKLF CLDND1 CLEC12A CLEC2B CLEC2D CLEC7A CLIC1 CLIC3 CLN5 CLOCK CLTA CLTB CMC1 CMC2 CMTM2 CMTM6 CMTM7 CMTM8 CNN2 CNOT6L CNPY3 CNST CNTRL COA4 COA6 COBLL1 COLQ COPE COPS9 COPZ1 COQ7 CORO1A CORO1B CORO7 COTL1 COX17 COX4I1 COX5A COX5B COX6B1 COX6C COX7A2L COX7B COX7C COX8A COXFA4 CPPED1 CRACR2A CRBN CREB3L2 CREB5 CREBRF CRIP1 CRIP2 CRK CRTAM CRTAP CS CSDE1 CSF2RB CSF3R CSGALNACT1 CSNK2B CST7 CSTB CTBS CTLA4 CTR9 CTSA CTSC CTSD CTSH CTSS CTSW CUTA CX3CR1 CXCL8 CXCR2 CXCR3 CXCR4 CXCR6 CXXC5 CYB561A3 CYB5A CYBA CYC1 CYCS CYLD CYRIB DAAM1 DAPP1 DAZAP2 DBI DBNL DCAF5 DCAF7 DCK DCPH1 DCTN3 DDIT4 DDX17 DDX24 DDX3X DDX3Y DDX5 DDX6 DEDD2 DENND10 DENND2D DGKA DHRS7 DHX9 DIAPH1 DICER1 DLG1 DNAJB1 DNAJB6 DNAJC1 DNAJC8 DNMT3A DNPH1 DOCK2 DOCK8 DOK2 DPH3 DPP4 DPP7 DRAP1 DSTN DTHD1 DTYMK DUSP1 DUSP11 DUSP16 DUSP2 DUSP4 DUSP6 DYNC1LI1 DYNLL1 DYNLRB1 E2F3 EAF2 EAPP EBP EDEM3 EDF1 EEF1A1 EEF1B2 EEF1D EEF1G EEF2 EEIG1 EEPD1 EFCAB14 EFHD2 EGLN1 EHBP1L1 EHD1 EHD4 EID1 EIF1 EIF1AX EIF1AY EIF2A EIF2S2 EIF2S3 EIF3A EIF3D EIF3E EIF3F EIF3G EIF3H EIF3K EIF3L EIF3M EIF4A2 EIF4B EIF4E2 EIF4E3 EIF4EBP2 EIF4G2 EIF4G3 EIF5A ELK3 ELMOD3 ELOB ELOVL1 ELOVL5 EMB EML4 EMP3 ENO1 ENY2 EOMES EPB41 EPSTI1 ERGIC1 ERN1 ERO1A ESD ESYT1 ETFB ETS1 EVI2A EVI2B EVL EZR F2R F5 FAM107B FAM120A FAM13B FAM177A1 FAM8A1 FAM91A1 FANK1 FAS FAU FBL FBXL5 FBXW5 FCER1G FCER2 FCGR2A FCGR3A FCGR3B FCGRT FCMR FCRL2 FCRL6 FDFT1 FDPS FERMT3 FFAR2 FGFBP2 FGFR1OP2 FGL2 FGR FHIT FIS1 FKBP11 FKBP3 FKBP5 FKBP8 FLNA FLT3LG FMNL1 FOS FOSL2 FOXN3 FOXO3 FOXP1 FOXP3 FPR1 FRAT2 FTH1 FTL FUNDC2 FUS FUT7 FXYD5 FYB1 FYN G0S2 G6PD GAB3 GABARAP GABARAPL1 GABARAPL2 GALM GALNT1 GAPDH GAPT GARRE1 GATA3 GATAD2A GBP1 GBP2 GBP5 GCA GCC2 GCHFR GDE1 GDI2 GET3 GGA1 GHITM GIGYF1 GIMAP4 GIMAP6 GK5 GLCCI1 GLG1 GLIPR1 GLRX GLRX3 GLS GLUL GMEB1 GMFG GNAI2 GNAI3 GNAQ GNAS GNB2 GNG10 GNG2 GNG5 GNG7 GNLY GNPTAB GOLGA4 GOLGB1 GPATCH2L GPCPD1 GPR155 GPR171 GPR174 GPR183 GPR65 GPR82 GPRIN3 GPX4 GRAMD1A GRAP2 GRB2 GRSF1 GSTK1 GSTP1 GTF2H5 GTF2I GTF3A GTF3C6 GUK1 GYG1 GYPC GZMA GZMB GZMH GZMK GZMM H1-2 H1-3 H1-4 H2AC20 H2AC6 H2AZ1 H2AZ2 H3-3A H3-3B H4C3 HACD4 HAPLN3 HAX1 HCLS1 HCST HDIP1 HEBP2 HECTD1 HELB HERC2 HHEX HIF1A HINT1 HIPK1 HIPK2 HIVEP2 HLA-A HLA-B HLA-C HLA-DMA HLA-DMB HLA-DOB HLA-DPA1 HLA-DPB1 HLA-DQA1 HLA-DQB1 HLA-DRA HLA-DRB1 HLA-DRB5 HLA-E HLA-F HMGB2 HMGN2 HMGN3 HNRNPA1 HNRNPA2B1 HNRNPAB HNRNPH1 HNRNPM HNRNPU HNRNPUL2 HOPX HP1BP3 HPGD HSBP1 HSD17B10 HSP90AA1 HSP90B1 HSPA1A HSPA5 HSPA8 HVCN1 HYCC1 IBTK ICAM2 ICAM3 ID2 IDH2 IDI1 IDS IER2 IER5 IFI16 IFI27L2 IFI30 IFIT2 IFIT3 IFITM2 IFITM3 IFNAR1 IFNAR2 IFNGR1 IFRD1 IFT25 IFT38 IGBP1 IGF2R IGSF6 IKBIP IKBKE IKZF1 IKZF2 IKZF3 IL10RA IL10RB IL16 IL17RA IL2RA IL2RB IL2RG IL32 IL4R IL6R IL6ST IL7R INO80 INPP4B IP6K1 IPCEF1 IQGAP1 IQGAP2 IRAG2 IRF1 IRF2 IRF8 ISG15 ISG20 ITGA4 ITGA6 ITGAL ITGAM ITGB1 ITGB1BP1 ITGB2 ITGB7 ITK ITM2A ITM2B ITPKB IVNS1ABP IWS1 JAK1 JAML JARID2 JMJD1C JMJD6 JPT1 JUN JUNB JUND KATNBL1 KDELR2 KDM5A KDM5B KDM6B KDSR KGD4 KHDRBS1 KIF20B KIF21A KIF2A KIF5B KLF12 KLF13 KLF2 KLF3 KLF6 KLRB1 KLRC3 KLRC4 KLRD1 KLRG1 KLRK1 KMT2A KMT2C KPNA4 KPNA6 KRAS KRR1 KRT10 KRTCAP2 KTN1 LAG3 LAIR1 LAIR2 LAMP2 LAMTOR2 LAMTOR4 LAMTOR5 LAPTM5 LARP1 LASP1 LAT LAT2 LAX1 LBH LBR LCK LCP1 LDHA LDHB LDLRAP1 LEF1 LENG8 LEPROTL1 LFNG LGALS1 LGALS3 LGALS8 LGALS9 LILRB1 LILRB3 LIMD2 LIME1 LIMS1 LITAF LMAN2 LMNA LPAR6 LPCAT1 LPP LRP10 LRPAP1 LRRC75A LRRC8C LRRFIP1 LRRFIP2 LRRK2 LSM4 LSM7 LSP1 LST1 LTAP1 LTB LUC7L2 LUC7L3 LY6E LY86 LY96 LYAR LYL1 LYN LYRM7 LYSMD2 LYST LYZ MACF1 MAF MAL MAML2 MAN1A1 MAN2B2 MAP1LC3B MAP3K1 MAP3K2 MAP3K8 MAP4K1 MAPK1 MAPRE2 MARCHF1 MARCHF7 MARCKS MARCKSL1 MARF1 MAST4 MAT2B MATK MAZ MBD2 MBIP MBNL1 MBOAT7 MBP MCL1 MCRIP1 MCTP2 MCUB MDFIC MEAF6 MED13L MED16 MED4 MEF2C MEGF9 MEI1 METTL23 MFGE8 MFHAS1 MFNG MGAT4A MICOS10 MIDN MIEN1 MIER1 MIF MKNK2 MLLT3 MLLT6 MMADHC MME MNDA MOB1A MORC3 MOSPD3 MPC2 MPG MRPL14 MRPL20 MRPL21 MRPL22 MRPL36 MRPL38 MRPL41 MRPL47 MRPL52 MRPL54 MRPL55 MRPS12 MRPS15 MRPS21 MRPS31 MRPS33 MRPS6 MS4A1 MSI2 MSL1 MSN MSRB1 MT-ATP6 MT-CO1 MT-CO2 MT-CO3 MT-CYB MT-ND1 MT-ND2 MT-ND3 MT-ND4 MT-ND4L MT-ND5 MT-ND6 MT1E MT2A MTHFS MTLN MTPN MTRR MVB12A MX1 MX2 MXD1 MXD4 MXRA7 MYADM MYBL1 MYC MYCBP2 MYD88 MYDGF MYG1 MYH9 MYL12A MYL12B MYL6 MYO1F MYO1G MZT2A N4BP2 N4BP2L1 N4BP2L2 NAA38 NABP1 NACA NADK NAGK NAMPT NAP1L1 NBEAL2 NBPF12 NCBP3 NCF1 NCF2 NCF4 NCK2 NCOA1 NCOA4 NCOA7 NCOR1 NCOR2 NCR3 NDFIP1 NDUFA1 NDUFA13 NDUFA2 NDUFA3 NDUFA6 NDUFA8 NDUFB1 NDUFB10 NDUFB11 NDUFB2 NDUFB4 NDUFB7 NDUFB9 NDUFC1 NDUFC2 NDUFS3 NDUFS6 NDUFV2 NECAP2 NEDD8 NELFCD NELFE NFAT5 NFATC2 NFATC2IP NFATC3 NFKB1 NFKBIA NFKBIZ NHERF1 NHSL2 NIBAN1 NIBAN3 NICOL1 NIN NINJ1 NIPBL NKG7 NKTR NLRP1 NME2 NMI NONO NOP10 NOP53 NOSIP NPC2 NPDC1 NPM1 NQO2 NRBF2 NRBP1 NRIP1 NSA2 NSD3 NSMCE1 NT5C3A NUCB2 NUDC NUDT5 NUMB NUP214 NUP62 OASL OAZ1 ODF2L OFD1 OGA OGDH OGFR OGFRL1 OLA1 OPTN ORAI1 ORMDL3 OSBPL11 OSBPL8 OSER1 OST4 OSTF1 OTUB1 OTULIN OXA1L OXNAD1 P2RX5 P2RY10 P2RY13 PABPC1 PABPC4 PABPN1 PACS1 PAFAH2 PAG1 PAIP2 PAK1 PAK2 PARP8 PARP9 PATJ PATL2 PAX5 PAXX PBXIP1 PCBP1 PCBP2 PCNX1 PCNX2 PCSK7 PDCD4 PDCD5 PDE3B PDE4B PDE4D PDE7A PDIA3 PDIA6 PDK1 PDLIM1 PDLIM2 PDP1 PECAM1 PES1 PET100 PEX39 PFDN5 PFKL PFKP PFN1 PGAP6 PGM2L1 PGP PHACTR1 PHACTR2 PHB2 PHF20L1 PHF3 PI16 PICALM PIK3IP1 PIK3R1 PILRA PIM1 PIM2 PIN4 PIP4K2A PITPNC1 PKM PKN2 PLAAT3 PLAAT4 PLAC8 PLCB1 PLEC PLEK PLEKHA1 PLEKHF1 PLEKHF2 PLIN2 PLP2 PLPP5 PLSCR3 PLXNC1 PMAIP1 PMVK PNISR PNN PNRC1 PNRC2 POFUT4 POLD4 POLE3 POLR2F POLR2I POLR2J POLR2J3 POLR2L POMP POU2F2 PPA1 PPIA PPIB PPIL4 PPM1G PPP1CA PPP1CB PPP1CC PPP1R12A PPP1R14B PPP1R15A PPP1R18 PPP1R2 PPP2CA PPP2R2A PPP2R2B PPP2R3C PPP2R5A PPP2R5C PPP3R1 PPP4R2 PPP6C PPP6R1 PRDM1 PRDX1 PRDX4 PRDX5 PRDX6 PRELID1 PRELID3B PREX1 PRF1 PRKACB PRKAR1A PRKCA PRKCB PRKCH PRNP PROK2 PRPF40A PRR13 PRR5 PRR5L PRRC2C PRSS23 PSD4 PSIP1 PSMA4 PSMA6 PSMA7 PSMB1 PSMB10 PSMB3 PSMB6 PSMB8 PSMB9 PSMC3 PSMD12 PSMD8 PSME1 PSME2 PSME4 PSTPIP2 PTBP3 PTEN PTGDR PTGER2 PTGS2 PTMS PTP4A2 PTPN12 PTPN18 PTPN2 PTPN22 PTPN4 PTPN6 PTPN7 PTPRA PTPRC PTPRE PTPRJ PTRHD1 PURB PXN PYCARD PYHIN1 R3HDM4 RAB11FIP1 RAB14 RAB1A RAB1B RAB27A RAB2A RAB37 RAB3GAP1 RAB4A RAB5IF RAB8A RAB8B RAB9A RABAC1 RABL6 RAC1 RAC2 RACK1 RAD21 RAD50 RAF1 RALA RALBP1 RALGDS RALGPS2 RANBP9 RANGAP1 RAP1B RAP1GDS1 RAP2B RAPGEF6 RARA RASA3 RASAL3 RASGRP1 RASSF1 RASSF2 RASSF3 RB1CC1 RBBP6 RBM23 RBM3 RBM39 RBM8A RBMX RBPJ RCAN3 RCBTB2 RCSD1 RDX RECQL REEP5 REL RESF1 RETREG1 RFFL RFLNB RFX3 RGCC RGS1 RGS10 RGS18 RGS2 RHBDF2 RHOA RHOC RHOG RHOH RHOU RIC3 RICTOR RIF1 RIGI RILPL2 RIPOR2 RMDN1 RNASEH2B RNASEK RNASET2 RNF10 RNF125 RNF126 RNF13 RNF130 RNF145 RNF149 RNF157 RNF166 RNF167 RNF19A RNF213 RNF214 RNF24 RNPEPL1 RO60 ROCK1 RORA RPA2 RPL10 RPL10A RPL11 RPL12 RPL13 RPL13A RPL14 RPL15 RPL17 RPL18 RPL18A RPL19 RPL21 RPL22 RPL22L1 RPL23 RPL23A RPL24 RPL26 RPL27 RPL27A RPL28 RPL29 RPL3 RPL30 RPL31 RPL32 RPL34 RPL35 RPL35A RPL36 RPL36A RPL36AL RPL37 RPL37A RPL38 RPL39 RPL4 RPL41 RPL5 RPL6 RPL7 RPL7A RPL8 RPL9 RPLP0 RPLP1 RPLP2 RPS10 RPS11 RPS12 RPS13 RPS14 RPS15 RPS15A RPS16 RPS17 RPS18 RPS19 RPS2 RPS20 RPS21 RPS23 RPS24 RPS25 RPS26 RPS27 RPS27A RPS28 RPS29 RPS3 RPS3A RPS4X RPS4Y1 RPS5 RPS6 RPS6KA3 RPS7 RPS8 RPS9 RPSA RRBP1 RRM1 RSF1 RSL1D1 RSL24D1 RSRC2 RSRP1 RTKN2 RTN3 RUNX2 RUNX3 RYBP S100A10 S100A11 S100A12 S100A4 S100A6 S100A8 S100A9 S100P S1PR4 S1PR5 SACS SAMD3 SAMD9L SAMHD1 SAMSN1 SAP30 SARAF SARNP SASH3 SAT1 SATB1 SBK1 SBNO1 SCAF11 SCLT1 SCP2 SDCBP SDF2L1 SDHA SEC11A SEC14L1 SEC61B SEC61G SELENOH SELENOS SELENOT SELL SELPLG SEM1 SEPTIN1 SEPTIN11 SEPTIN6 SEPTIN7 SEPTIN9 SERF2 SERINC1 SERINC3 SERINC5 SERP1 SERPINA1 SERPINB1 SERPINB9 SESN1 SESN3 SET SETD2 SF1 SF3A2 SF3B1 SF3B2 SF3B5 SFPQ SFT2D1 SFT2D2 SGTB SH2D1A SH2D2A SH2D3A SH3BGRL SH3BGRL3 SH3BP2 SH3BP5 SH3KBP1 SH3YL1 SHFL SHKBP1 SHMT2 SIPA1L1 SIRAL2 SIRPG SIT1 SKAP1 SKAP2 SLAMF1 SLAMF6 SLAMF7 SLC11A1 SLC12A6 SLC15A4 SLC20A1 SLC25A3 SLC25A37 SLC25A5 SLC25A6 SLC2A3 SLC35D2 SLC39A3 SLC40A1 SLC41A3 SLC4A10 SLC4A7 SLC5A3 SLC75A1 SLF1 SLFN5 SLK SLTM SMAD7 SMAP2 SMARCC1 SMARCE1 SMC4 SMCHD1 SMDT1 SMIM14 SNRK SNRNP200 SNRPB SNRPB2 SNRPC SNRPD1 SNRPD2 SNRPF SNRPG SNX10 SNX2 SNX3 SNX5 SOD1 SOD2 SON SORL1 SOS2 SP4 SPAG9 SPATA13 SPI1 SPIB SPINT2 SPN SPNS3 SPOCK2 SPON2 SPSB2 SPSB3 SPTAN1 SPTBN1 SPTY2D1 SQOR SRGN SRI SRM SRP14 SRPK2 SRRM2 SRSF2 SRSF3 SRSF5 SRSF7 SRSF9 SSBP1 SSBP3 SSBP4 SSH2 SSR4 ST13 ST3GAL1 STAM STARD3NL STAT1 STEAP4 STIM2 STING1 STK10 STK17A STK17B STK24 STK38 STK4 STMN1 STN1 STOM STRAP STT3B STUB1 STX17 STX3 STX7 STXBP2 STXBP3 SUB1 SUCLG2 SUMO1 SUMO2 SUMO3 SUN2 SUPT4H1 SUSD3 SVIL SWAP70 SYAP1 SYNCRIP SYNE1 SYNE2 SYNE3 SYNJ2BP SYNRG SYPL1 SYTL1 SYTL2 SYTL3 TAB2 TACC1 TAF11 TAF15 TAF7 TAGAP TAGLN2 TALDO1 TANC2 TANK TAOK3 TAP1 TAP2 TAX1BP1 TBC1D10C TBC1D4 TBCA TBCB TBCC TBL1X TBX21 TC2N TCEA1 TCF25 TCF3 TCF4 TCF7 TCL1A TCOF1 TCP11L2 TENT5C TERF1 TERF2IP TES TESC TESPA1 TET2 TEX264 TFDP2 TFRC TGFB1 TGFBR3 THAP11 THEMIS THOC3 THOC7 THRAP3 TIAM1 TIFA TIGIT TIMM22 TIMM8B TIMP1 TKT TLE1 TLE3 TLE5 TLK1 TLN1 TM9SF2 TMA7 TMCO1 TMEM106B TMEM123 TMEM147 TMEM154 TMEM156 TMEM160 TMEM181 TMEM204 TMEM208 TMEM218 TMEM238 TMEM250 TMEM258 TMEM35B TMEM50A TMEM63A TMEM9B TMF1 TMIGD2 TMOD3 TMSB10 TMSB4X TNFAIP2 TNFRSF10A TNFRSF13C TNFRSF18 TNFRSF1A TNFRSF1B TNFRSF25 TNFRSF4 TNFSF10 TNFSF12 TNFSF13B TNFSF14 TNIP1 TNPO1 TNRC6B TOB1 TOMM20 TOMM6 TOMM7 TOPORS TOX TP53INP1 TPD52 TPGS1 TPM4 TPP1 TPR TPST2 TPT1 TRABD2A TRADD TRAF3IP3 TRAPPC1 TRAPPC2L TRAPPC5 TRAT1 TRDMT1 TREM1 TRIB2 TRIM14 TRIM56 TRIM59 TRIM8 TRIR TRMT10C TRMT112 TRPV2 TSC22D3 TSC22D4 TSEN34 TSEN54 TSHZ1 TSHZ2 TSLIG1 TSLIG3C TSPAN14 TSPAN18 TSPAN3 TSPO TSPYL2 TSTD1 TTC16 TTC3 TTC38 TTC39C TTN TUBA1A TUBA1B TUBB TUFM TUT7 TWF2 TXK TXN TXN2 TXNDC17 TXNIP TYMP TYROBP TZMP1 U2AF1L4 UBA52 UBB UBC UBE2B UBE2D1 UBE2D2 UBE2D3 UBE2H UBE2K UBE2L3 UBE2L6 UBE2M UBE2N UBE2R2 UBE2V1 UBE3A UBL3 UBL5 UBN1 UBXN4 UCP2 UFC1 UGCG UGP2 UHMK1 UPP1 UQCC3 UQCR10 UQCRB UQCRH USF2 USP10 USP15 USP28 USP3 USP47 USP9Y UTRN UTS2 UTY UXT VAMP2 VAMP5 VAMP8 VAPA VASP VCF1 VCL VCP VIM VMP1 VNN2 VOPP1 VPREB3 VPS26B VPS36 VPS37B VPS4B VTI1B WAS WASHC3 WBP2 WDR1 WDR26 WDR33 WDR82 WDR83OS WIPF1 WNK1 WWP1 XAF1 XBP1 XCL2 XPC XPO6 YBX1 YBX3 YIPF4 YPEL3 YPEL5 YWHAB YWHAE YWHAH YWHAQ YWHAZ YY1 ZBP1 ZBTB16 ZBTB25 ZBTB38 ZBTB44 ZBTB7A ZC3H12D ZC3HAV1 ZCCHC17 ZCRB1 ZDHHC18 ZEB2 ZFP36 ZFP36L1 ZFP36L2 ZFPM1 ZFYVE16 ZGPAT ZMAT2 ZNF107 ZNF141 ZNF148 ZNF22 ZNF292 ZNF428 ZNF581 ZNF609 ZNF652 ZNF683 ZNF831 ZNF91 ZNRF1 ZYX
